Paper: PMC10806268 (part 136 of 167)
Source: Rummagene, which extracts columns of genes from supplementary tables. Genes are given as human symbols even where the study used another organism, and not in the table's order.

Column: mmc5.xlsx-h_all_v2022_1_Hs_symbols-Unnamed_710
Genes (238): ACE2, ACTB, AGRN, AKAIN1, ALDH1A2, ANTXR1, APOE, AQP4, ARG1, ARHGAP1, ASS1, ATF3, ATG2B, ATG5, ATP1A1, ATP5ME, AURKA, BAG6, BCL2, BCL2L11, BDKRB2, BECN2, BMPR2, BRDT, BRINP3, BTNL2, C1QBP, C2, C2CD5, CACNA1F, CAPZA2, CBX8, CCN1, CD40LG, CD8A, CDC23, CDKL5, CHMP4A, CHMP5, CLDN18, CNGB3, CNTN2, COL4A3, CPNE1, CUL1, CYP7B1, DACT1, DCDC2, DGKI, DMRTA2, DOCK10, DPF1, DYRK3, DYSF, ELP3, EPN3, EPPK1, FABP9, FAM110C, FBXW7, FSCN1, FSIP2, FXR2, FXYD6, FZD1, GAS7, GFPT1, GFRAL, GNG4, GPATCH1, GPRC5B, GPS2, GSTA2, H2BC7, HADHA, HIP1R, HOXA6, HOXD10, HSBP1, HSP90AA1, HSPA8, ICAM3, IFIT3, IFNA8, IGFBP3, IL10, IL13, IL15, IL2RA, INPPL1, INS, IPO4, IRF6, ITGA2, ITPKC, ITSN2, JUND, JUP, KAT6A, KCNN4, KCNQ1, KCNQ3, KDM4D, KIF20B, KNTC1, KRT20, LAMA5, LAMB2, LGMN, LGR6, LIG4, LMO1, LRP6, LRRC4, LRRC8E, LUC7L3, MAP1B, MAP1LC3C, MCF2, MECP2, MEGF10, MGAT3, MGST1, MIB1, MIDN, MPC1, MST1, MTRF1L, MUC1, MUL1, MX1, MYOT, NAP1L2, NCAPG2, NCK1, NECTIN1, NEU2, NKX2-1, NKX6-1, NOG, NPAS2, NSUN2, OGFOD1, OGT, ONECUT2, OR5AP2, OR8A1, P2RX1, PABPN1, PAPPA, PARP6, PARP9, PDE3B, PDGFRB, PEX5, PHB2, PIGG, PIK3CG, PINK1, PIP4P2, PLCG1, PLCG2, PLEKHA4, PLVAP, PML, PNPT1, POGLUT1, POU4F3, PPARG, PRLR, PSMD11, PSME1, PTGS2, PTPRD, RAB15, RAB19, RAB28, RAB33A, RAC3, RAPGEF2, RARRES1, RARRES2, REV3L, RGL2, RNF112, RNF122, RO60, RTN4R, S100A12, SEMA3F, SESN2, SGTA, SH3RF3, SHANK3, SHARPIN, SHMT1, SIRT7, SLA, SLAIN2, SLC11A1, SLC12A2, SLC1A5, SLC24A3, SLC25A33, SLC26A5, SLC38A2, SLC39A13, SLC4A1, SLC9A1, SMARCB1, SNX6, SP100, SPP1, SSTR2, STAB2, STAT3, TCP11, TEK, TFAP2B, TGFB3, TIPE2, TMEM91, TMPRSS11A, TNF, TRPC3, TRPM4, TSC1, TULP3, TYK2, TYRO3, UGT1A7, ULK1, USP8, VPS13D, VPS4B, YTHDC1, ZBTB14, ZNF639

Column: mmc5.xlsx-h_all_v2022_1_Hs_symbols-Unnamed_711
Genes (238): ACOD1, AMBRA1, ANAPC1, AP3B1, APP, AQP5, ARHGEF10L, ARRB1, ATF4, ATP5MC2, ATP5PF, ATRX, AURKC, AVPR1B, AXIN1, BBS1, BMP7, BMPR1A, BRME1, BRSK2, BTC, CABP1, CABP2, CABP4, CACNA1B, CBLL1, CBX4, CCL28, CCM2, CCN1, CCP110, CD300LD, CD46, CD47, CD8B, CDH1, CDK12, CMPK1, CPT1B, CRADD, CRLF2, CTAGE15, CTSF, DDI2, DNAJC30, DYNLT1, EEF1E1, EIF6, ELOVL2, ELP2, ENPP1, ESX1, FASLG, FBLL1, FEZ2, FFAR4, FXYD5, FZD4, FZR1, GDF6, GTSE1, H2BC21, H3C7, HADHB, HDAC9, HOXA7, HOXD11, HSD17B4, HSPA9, ID4, IFNA10, IGF2R, IL11, IL13RA1, IL15RA, IL17RD, ING5, INS, INSIG1, INSR, IRF7, ITGA3, JADE1, JUP, KBTBD8, KCNA1, KCNJ2, KCNJ6, KCNS1, KCP, KDR, KRTAP9-4, LAMB1, LAMC2, LAX1, LNPEP, LOX, LRP5, LRRC8D, MACROH2A1, MAP2, MAP2K1, MAP3K13, MAPKAPK2, MARCHF4, MGAT2, MGAT5, MGST2, MIPEP, MKKS, MST1R, MT1F, MTMR8, MYO18A, NCAPG2, NF1, NFE2L1, NFRKB, NHERF1, NLE1, NME2, NPM1, NUCLEOLIN, OPN1LW, OR52L1, OR6C1, P2RX6, P4HA2, P4HB, PAK2, PBRM1, PDE4B, PDLIM2, PDZD11, PHOX2B, PICALM, PIP4K2B, PKM, PLD4, PLEC, PLEKHB2, PLK1, POMC, POU4F2, POU4F3, PPP1R8, PRAMEF4, PRDX6, PRKCD, PRKN, PRNP, PSMC4, PSMD12, PSME2, PTGES2, PTH1R, PTPRJ, PUS7, PYCR1, QKI, RAB11FIP4, RAB17, RAB1A, RAB28, RAD23A, RAF1, RALA, RASA1, RBM4B, RET, RFC1, RGS7, RHOA, RNGTT, ROCK1, RPS6KA3, RRM2, S100A13, SEMA4A, SERINC1, SETD3, SH3BGRL, SH3TC2, SHMT2, SIGIRR, SIRT6, SKOR1, SKP2, SLAMF1, SLC12A1, SLC30A2, SLC4A3, SLC4A7, SLC5A1, SLC6A20, SLC7A5, SMARCA2, SMARCC1, SPAG1, SPI1, SRI, SSTR1, SSTR3, STAT5B, STK11, TBCD, TESK1, TFAP2C, TLR1, TLR2, TMPRSS7, TNFSF10, TNMD, TOMM5, TPR, TRIM34, TRIM37, TRPC6, TSC2, TSPO, TTC5, TXN, UBE2V1, UGP2, ULK2, USP30, VEZF1, VPS13C, VPS18, VPS37B, VSIR, VTCN1, WDR19, WNK1, ZC3H8, ZFAND2A, ZNF219, ZNF93

Column: mmc5.xlsx-h_all_v2022_1_Hs_symbols-Unnamed_712
Genes (237): ACOX2, ACP5, ACSL5, ADAMTSL4, ADGRV1, AKAP5, ALDH18A1, APP, AR, AREG, ARID4A, ARMC5, ARSH, ASIC2, ATP1A2, ATP6V1A, ATRAID, ATXN3, AXIN1, BAG5, BAK1, BAX, BCL6, BMPR2, BMX, BOLL, BPNT2, BRCC3, BTC, C15orf62, C1QTNF9B, C2CD5, C3, C9orf78, CACNA1C, CAPZB, CAV1, CCNT1, CD74, CD8B2, CDK16, CHD7, CHMP6, CLOCK, CYB5R5, DCDC1, DEFB126, DTL, ECSCR, EGLN1, EIF2A, ENPP3, FASTKD4, FEN1, FEZ1, FXYD4, FZD7, GGPS1, GNPTG, H3C1, HADH, HOXA9, HOXD12, HP, HSF4, HSP90AA1, HSP90AB1, IFNA13, IL15, IL17A, IL2RB, IL33, INPPL1, INSM1, INSR, IP6K2, ITCH, ITGA2, ITGA4, ITGB1BP1, KCNA2, KCNJ8, KCNK18, KCNQ4, KCNS2, KDM5C, KEL, KIAA0319, KIF3B, KIF5B, KITLG, KLF13, KLF3, KLHL22, KRTAP4-1, LAMB2, LOXL3, LYN, LZTS2, MACROH2A1, MAGOHB, MAP1LC3B2, MAP4, MAPK7, MBD1, MDK, METTL17, MGST3, MRPL50, MST1R, MT3, MTARC2, MTMR1, MXI1, MYO19, NBL1, NCEH1, NCK2, NCOR2, NCR3, NDN, NEDD4, NEK9, NOD2, NODAL, NOP10, NOTCH1, NPPA, NPSR1, NR2E1, NR2F1, NR4A2, NVL, OR2AG2, OR6C75, PAFAH1B1, PAIP2B, PAK3, PARD3, PCBP2, PDE6G, PKNOX1, PLG, PLOD1, PLOD3, PLPP6, POLR3K, POU5F1, PPP2R1A, PRKAA1, PRKCE, PRSS48, PSMD13, PTCH1, PXN, QRSL1, RAB11A, RAB15, RAB35, RAB3A, RAB9A, RAD23B, RAG1, RAP2A, RASA2, RBPJ, RBPMS2, RELN, RESF1, RFC2, RFK, RGPD6, RGR, RHEB, RPGRIP1, RPL5, RPS6KB1, RUBCNL, S100A1, S100B, SASH3, SFRP1, SHROOM3, SLC10A1, SLC12A2, SLC12A5, SLC1A4, SLC30A3, SLC39A8, SLC3A2, SLC5A2, SMAD3, SNX30, SOCS5, SOHLH1, SPATC1L, SPINK2, SPTBN1, SQSTM1, SREBF1, SSTR4, STAU1, STMN1, STT3A, SULT1E1, SUPV3L1, SYNGR1, TBCE, TF, THAP7, TLR2, TNFSF11, TRAF4, TRAPPC13, TRIM43B, TRPM4, TRPV4, TSG101, TSNAX, TTC19, TWSG1, TXNRD1, TYROBP, UBA5, UBE2Z, UCK2, UPF3A, UQCC2, USP17L3, VPS37C, WASF1, WDFY1, YTHDF1, ZDHHC4, ZFAND1, ZFAND5, ZFP36L1

Column: mmc5.xlsx-h_all_v2022_1_Hs_symbols-Unnamed_713
Genes (239): ABCB1, ACOT6, ACOX3, ACVR2B, AGBL4, ALX1, AMDHD2, AREG, ARHGAP4, ARID4B, ARL13A, ASAH1, ASPN, ATG16L1, ATG3, ATOH1, ATP5MC3, ATP5PO, AUP1, AZU1, BABAM2, BANF1, BCL2, BECN2, BMP8A, BRAF, BRAP, BRSK1, BST2, C4A, CACNA1E, CALY, CAMK1D, CATSPER4, CAV2, CBLN1, CD19, CD70, CD99, CDC16, CDK5R2, CHCHD6, CHRNA10, CITED1, CLEC4E, CTU2, CUX1, DCAF17, DDX39B, DTNBP1, DYNLT3, EFNA1, EID3, ENOPH1, EOMES, FAM135A, FBP2, FBXW4, FNTA, FXYD7, FZD8, GDF3, GOLGA6A, GOLGA7B, GPX1, GRAMD1B, GRHL3, GTF2E1, H2AC4, H3C4, HAL, HAPLN2, HELT, HOXA10, HOXD13, HSPG2, ICAM4, IFNA14, IFNG, IL16, IL18, IL4, INO80, INSIG1, INSR, INSRR, ISL1, ITGA3, ITGA5, JAK3, KATNAL2, KCNA5, KCNJ6, KCNJ9, KIF3B, KISS1, KIT, KLF11, KLHL24, KRTAP4-5, LDLR, LMBR1L, LMNA, LMTK1, LOXL2, LRIG2, LTA, LUZP1, MAFK, MAP1S, MAP6, MAPKAPK2, MBIP, MECP2, MICALL2, MICB, MMP2, MT-CO2, MTHFD1, MYB, MYH7B, MYLK3, NCAM1, NCF1, NDFIP2, NEO1, NEURL1, NF2, NFKBID, NHEJ1, NOD2, NOS3, NOTCH2, NPY5R, NR2F2, OR6C76, PAFAH1B2, PCDH12, PCYT1B, PDE6H, PDE8A, PDF, PEX14, PHACTR4, PHC3, PHF21A, PIK3R1, PKN1, PLCG1, PLEKHN1, PLOD2, POU2AF1, POU3F1, POU5F1B, PRKACA, PROX1, PRPF38B, PTAFR, PTEN, PTGES, PXN, RAB3B, RALB, RAPGEF2, RASA1, RASGRF1, RASIP1, RBBP4, RC3H2, RFC3, RGPD2, RHO, RHOU, RIC8B, ROBO1, RPL11, RPS6KB2, RTL10, RXFP4, S100A5, SCT, SELENBP1, SEMA3E, SEMA4A, SERPINF2, SFRP2, SHARPIN, SLC12A3, SLC22A14, SLC26A4, SLC27A1, SLC2A4, SLC30A4, SLC5A1, SLC6A5, SMAD4, SMARCC2, SMPD4, SNAI1, SPACDR, SPAG9, SPDL1, SPG11, SQLE, SRC, SSTR5, ST3GAL1, STAT1, STC1, STK3, STK40, STX19, SUPT3H, TACC1, TBC1D2, TBC1D4, TFF3, TFRC, TLR3, TLR4, TLR9, TMEM38B, TMF1, TNFSF12, TRIM34, TRIM43B, TSPY1, TTN, UCHL5, UCKL1, UCN, USP14, VRK1, WIPF3, WNK4, ZBED3, ZCCHC8, ZNF445, ZSWIM5

Column: mmc5.xlsx-h_all_v2022_1_Hs_symbols-Unnamed_714
Genes (241): ABCB4, ACTN4, ACVR2A, ADAM17, ADTRP, AHCYL1, ANAPC1, APC, ARF3, ARHGAP4, ARNT, ARRB2, ASCC2, ATP1A1, ATP1A3, AURKA, BANP, BBS4, BCOR, C5AR1, CACNA1F, CACNA1S, CAMSAP3, CASQ1, CAV3, CBLN2, CD200R1L, CD27, CD44, CD74, CDC6, CH25H, CHMP5, CHTF8, CLEC4D, CLEC7A, CLOCK, CNNM2, COQ3, CXCR5, DACT1, DERL2, DHX29, DISP3, DOK2, DPY30, DYNC2LI1, DYNLT2, EIF3E, EPPK1, FANCL, FBXO15, FOXK2, FOXN2, FTHL17, FZD1, FZD7, GH1, GTPBP2, H2BC10, H2BC12L, H3C3, HARS1, HERC3, HES2, HIF1AN, HLA-C, HLTF, HNRNPLL, HOXA11, HSPD1, IGHMBP2, IHH, IL17A, IL6, INF2, INPP4B, INSR, IRAG2, ITGA5, ITGA7, JUN, KARS1, KAT14, KAT2B, KCNA5, KCNH1, KCNJ10, KCNQ1, KCNS3, KCTD15, KDM2B, KIAA1210, KIF20B, KIT, KLF4, KPNA7, KRAS, KRTAP4-3, LAMC2, LAMTOR1, LARP6, LCK, LEP, LHX5, LILRA5, MAP3K5, MAPT, MBD3, MDM4, MEF2C, MFSD2A, MIF, MRPL45, MTCP1, MTM1, MYC, MYO1B, MYO1F, NAA25, NANOS3, NAT10, NCAM2, NEURL4, NEUROD1, NKX3-2, NLRC4, NOTCH1, NOTCH3, NRN1, NT5E, NTN4, NUDT12, OGDH, OR6C70, PAFAH1B3, PAGR1, PALM, PARP9, PBK, PDE6B, PDX1, PHF2, PIDD1, PIGL, PIGX, PIN4, PITPNM2, PLEC, PLN, PPARA, PPM1F, PPP2R1B, PRAMEF4, PRKAA2, PRKAR1A, PRSS51, PTK2, PXDN, RAB1A, RAB4A, RAPGEF6, RARRES2, RASGRF2, RB1, RBBP7, RECQL5, RELA, RELN, RFC4, RGN, RNPC3, ROBO1, ROBO3, ROBO4, RORB, RP1L1, RPLP1, RPS7, RSF1, RTN4, S100A6, SCGB1A1, SCTR, SEH1L, SFRP1, SLC11A1, SLC12A4, SLC16A1, SLC22A25, SLC28A2, SLC3A2, SLC5A2, SLC6A5, SMARCD1, SMO, SNRPA1, SNX9, SRC, SRI, SSTR4, ST3GAL2, STAT2, STK4, SUCNR1, SYT1, TASL, TBC1D4, TBX20, TECRL, TGFA, TGFB1, TGIF1, TLR4, TMEM33, TMF1, TNF, TNFSF13, TREML1, TREML2, TRH, TTK, TUBB3, UBA52, UBE2D3, UFD1, ULK2, USP44, VCPIP1, VPS37B, VRK2, VSIG10L2, WASL, WDR54, WIPI1, WNK3, ZBTB34, ZDBF2, ZDHHC11, ZFP36L1, ZNF536

Column: mmc5.xlsx-h_all_v2022_1_Hs_symbols-Unnamed_715
Genes (238): ABCC6, AICDA, AIF1L, AIFM1, ALDH6A1, ANAPC5, APEX1, ARF4, ARHGAP5, ARL3, ARTN, ASMT, ATAD5, ATP1A2, ATP5ME, ATP6V1B1, ATP7B, ATP8B4, AURKA, AVP, AVPR2, AZU1, BCAR3, BRCA1, BSND, C4B, CACNG7, CAMP, CBLN3, CCL1, CCND1, CD63, CD81, CDC20, CDKL4, CES2, CITED1, CLN6, COA8, COL5A3, CUBN, CXCL9, CXCR4, DACT1, DCLK1, DCTN5, DDR2, DDRGK1, DEPDC5, DGKI, DNAJB1, DND1, DYNLT1, ELOVL1, FAS, FBXL18, FZD4, GDF6, GRK1, H3C6, H4C1, HAUS4, HAVCR2, HDAC4, HDC, HEATR1, HERC2, HOXA13, HSP90AB1, HSP90B1, HTN1, IFNA16, IGFBP4, IKBKB, IKBKG, IL18, IL6R, ILF2, INHBE, IRAK1, ISL1, ITGA2, ITGA9, ITIH6, JUNB, KCNB1, KCNJ11, KCNK2, KDM3B, KDM5A, KDR, KEL, KIRREL1, KLF7, KRAS, KRT1, KRTAP4-2, LARS1, LATS1, LFNG, LHX1, LILRB3, LRCH4, LRP2, LRP8, LRRC7, LTF, MAD2L1BP, MAP2K1, MBD3, MBNL1, MEIS1, MEP1A, MTNR1B, MUSK, MYD88, NCK1, NCK2, NCOA6, NCOR1, NEUROD2, NFIB, NFKBIZ, NHP2, NOTCH2, NOTCH4, NR1H4, NR2C1, NREP, OPN1SW, OPN4, OR4N2, OR52B6, P4HA1, PABPN1, PCSK4, PDZK1, PID1, PIGB, PIGV, PINX1, PITPNM3, PLEKHA1, PLPP6, PLRG1, PLXNA1, PML, POLDIP3, POU2F2, POU3F2, POU6F1, PPARD, PPP1R1B, PPP2R2A, PRKACB, PRKCA, PRKDC, PRKN, PRODH2, PRR5L, PSMB11, PTPRM, RAB3A, RAB5A, RAC1, RDH14, RECQL4, RFC5, RNASEH2B, ROBO2, RPS2, RPS7, RPS8, RTN4, RTRAF, S100A10, SAFB2, SCGB1A1, SCN9A, SCYL3, SEC61A2, SEMA3E, SEMA4C, SERPINB13, SERPING1, SFRP1, SFRP2, SHFL, SHH, SHTN1, SLAMF8, SLC13A1, SLC15A2, SLC16A12, SLC22A13, SLC26A4, SLC28A1, SLC34A1, SLC6A1, SMAD7, SMARCD2, SOD1, SPATA31A3, SPDYE8, SPHK1, SPSB1, SPSB2, SREBF1, SRSF11, SSTR5, STAT3, STIM2, STK11, SYT4, TAF2, TGFB1, TGFB2, THRA, TNF, TNFSF13B, TREM2, TRPM7, TUBB8, UBE2L3, UGT1A1, UMOD, USP17L1, VAT1L, VPS16, VPS36, WEE1, WNK2, WNK4, WNT3A, ZBTB7A, ZMIZ2, ZNF503, ZNF599

Column: mmc5.xlsx-h_all_v2022_1_Hs_symbols-Unnamed_716
Genes (237): ABCA6, ABLIM1, ABLIM2, ACSM5, ACTA1, ACTB, ADAM17, ALG11, ANAPC7, ANXA9, APPL2, ARG1, ARHGAP44, ARHGAP6, ASAP1, ATG5, ATP1A4, ATP2A1, ATP2B4, ATP5PF, ATP7A, AURKB, AURKC, AZI2, BCL2, BDKRB1, BEST2, BMAL1, BTRC, CACNA2D1, CAPN2, CBLN4, CCL2, CCL5, CDC16, CDH1, CDH24, CDKL5, CER1, CLEC6A, CLINT1, CNOT8, COX7A2L, COXFA4L3, CUL3, DCAF17, DCPH1, DDX23, EIF6, ELP6, ENPP7, ESPN, EXOSC9, EZR, FAM3A, FERMT3, FZD5, FZD6, GADD45B, GPAM, GPX6, H3C11, H4C2, HACD2, HAVCR2, HDLBP, HES1, HLA-E, HOXB1, HPR, HTN3, HUS1, IFNA17, IGBP1, IKBKB, IL1A, IL6ST, ILF3, INHA, INPP5K, IRAK2, ITGA4, ITGAL, ITGAX, JUND, KCNC4, KCNJ12, KHK, KIAA0319, KRT16, KRTAP3-3, L3MBTL2, LGALS3, LHX4, LOX, LRP1, LYN, LZTS3, MACO1, MAGEA2, MAPK3, MCC, MCIDAS, MDC1, MEIS2, MEP1B, MFN1, MICAL1, MID1IP1, MITF, MPG, MSN, MUC1, MVD, MYF6, NCKAP5L, NCOA4, NDN, NDUFS7, NEUROG1, NFATC1, NOA1, NOS1AP, NUP85, OGT, OR2AT4, OR4K2, OSER1, P4HB, PAK1, PARVA, PDE2A, PDYN, PGS1, PHIP, PIH1D1, PIK3CB, PLA2G6, PLEKHG6, PLXNA2, PML, PNP, POU3F1, POU3F3, PPARA, PPARG, PRC1, PRKCB, PRPF40A, PSEN1, RAB5B, RAC1, RAC2, RAPGEF2, RBM28, RBM4, RDX, RHOA, RIPOR2, RNF125, RNF148, RNF213, RNF34, RORA, RPS27A, RPS3, RPS9, S100A11, SALL4, SDC2, SEMA3G, SERPINB12, SFRP2, SFRP5, SIX4, SLC17A1, SLC22A10, SLC25A3, SLC25A6, SLC26A6, SLC35C1, SLC5A5, SLC6A2, SLIT3, SLPI, SMARCD3, SMURF1, SMURF2, SOS1, SOX3, SPATA31A5, SREBF2, SRF, ST3GAL3, STAT4, STAT5A, STAT5B, STC2, STMN1, STRADB, SUMO1, SUMO3, SYNJ1, SYT12, SYT13, TAF10, TERF2, TGFB2, TGFB3, THRB, TIPIN, TLR5, TLR9, TMEM259, TMEM39A, TNFAIP2, TNFSF14, TPGS1, TRAF4, TRAF7, TRAPPC13, TRAPPC4, TREM1, TRH, TRIM8, TRPC1, TXN, UBASH3B, UBXN1, USP17L2, VCAM1, WNK3, YBX3, YES1, YPEL5, ZC3H12A, ZSWIM6

Column: mmc5.xlsx-h_all_v2022_1_Hs_symbols-Unnamed_717
Genes (236): ACAT1, ADRB2, AFDN, AGBL4, AIFM1, ALKBH8, ANO1, APOA4, APOC2, APOE, AQP9, ARHGAP4, ARL8B, ATP1A3, ATP2A2, ATP6V1B2, ATP7A, ATP8A2, B2M, BAIAP2L2, BAX, BCCIP, BCL2A1, BCL6, BCR, BDKRB2, BDNF, BIN2, BIRC2, BOK, BSG, CACNB1, CAD, CASP2, CBX2, CCBE1, CCL3, CD28, CDH22, CEP41, CHID1, CIAO2B, CLEC4G, COIL, DERA, DLL4, DNAJA3, DNAJC5, DRAXIN, DTNBP1, DUSP22, DYNLL2, EFTUD2, EIF1AD, ELOC, ELOVL2, EPS8L2, EPX, FBXO11, FEM1A, FRMD5, GALNT18, GEMIN4, GNG8, GNPAT, GPAM, GPR174, GPRC5D, H3C10, H3C8, HGD, HMCN1, HOXB2, HSPD1, HTR2B, HTR3B, IFNA21, IL1B, IL7, ILK, IMPACT, IMPDH1, INHBA, IRS2, IST1, ITGAL, ITGAV, ITGB1, JAK2, KALRN, KCNJ13, KCNK10, KCNS3, KIF14, KITLG, KLF10, KLF5, KLHL25, KRTAP2-4, LEFTY2, LEP, LGALS9, LIMK1, LRP1, LRP2, LUC7L, MAGEC2, MAPK8, MAPT, MED1, MEFV, MORF4L2, MPST, MRPL14, MT-CO2, MTM1, MTSS1, MVK, MYC, MYO3A, NAA15, NEIL1, NFATC1, NGF, NPPC, NPSR1, NUP133, OAS1, OR10A2, OR4Q2, OXSM, PAFAH1B1, PCBP2, PCID2, PDGFB, PGR, PHF10, PID1, PIM1, PINX1, PLIN5, PML, POM121C, PPARD, PPIL3, PPP1R12A, PPP1R12C, PPP2R2B, PROK1, PTPN1, PTPN2, QARS1, QSOX1, RAB13, RAC2, RAD21, RAPGEF2, RBM4B, RBP5, RDX, RENBP, REP15, RERE, RET, RLF, RO60, RPS10, S100A13, SACM1L, SCARB1, SCG2, SCX, SDCBP, SDHAF2, SEPTIN14, SH2D1A, SHLD2, SIAH1, SLC34A1, SLC66A1, SLC6A1, SLC6A3, SLIT2, SMARCE1, SNAI2, SOX4, SPC25, SPDYE6, SPIRE2, SPRR1B, SPTBN4, SRSF6, STAT5A, STAT5B, STK11, STK26, STMP1, STRADA, SUMO2, SYNDIG1, SYNJ2, TACSTD2, TAL1, TCAF1, TGFB3, TMEM39A, TMF1, TNFRSF1A, TNFSF15, TOLLIP, TOMM70, TOX, TRIM21, TRIM39, TRIM5, TRPC3, TRPV1, TSC1, TSPAN6, TSPY9, TTI1, ULBP2, UMOD, USP13, VAC14, VPS25, WNK2, WNT5A, WRAP53, ZAP70, ZFHX3, ZFP36L2, ZMIZ1, ZNF589, ZNF710, ZPR1

Column: mmc5.xlsx-h_all_v2022_1_Hs_symbols-Unnamed_718
Genes (234): ACP3, ADAMTS9, AKR1B15, AKT1S1, AMOTL2, ANKZF1, ANPEP, APOBEC3G, APP, ARF1, ARHGAP11B, ARRB1, ATP2A3, ATP6V0C, ATP8B1, AURKA, AURKAIP1, AXL, B3GNT8, BANK1, BCAR3, BCAT1, BCL6, C1QA, C1QBP, CACNB2, CALY, CCDC181, CCL1, CCL3L1, CCN1, CD80, CDKAL1, CDT1, CFC1B, CHMP3, CHRDL1, CUL3, CUL7, DAGLA, DCLRE1C, ELMOD1, ESPL1, EXOSC10, FAAP100, FAM8A1, FBF1, FEV, FOXO4, GAL3ST1, GBA2, GJA5, GLTPD2, GNG13, H2BC8, H3C12, H3C8, HLA-G, HOXB3, HSF1, HSPE1, IFNAR1, IFNK, IFT122, IL2, IL7R, ILDR2, IMPDH2, ING1, INHBB, IRF3, ITGAM, ITGAX, ITPR1, KCNAB3, KCNJ14, KDR, KEAP1, KIF23, KIF2B, KIT, KLC2, LATS1, LDLR, LEFTY2, LGALS1, LIF, LIME1, LIMK2, LRP2, LRP5, LTC4S, MAGEC2, MAP3K12, MAP3K21, MAPK10, MFAP1, MGP, MLPH, MPV17, MRPL43, MRPS26, MSL2, MTMR3, MVB12B, MYH1, MYO1F, MYOC, MYOCD, NAB1, NAB2, NAE1, NCOA5, NDUFA13, NECTIN1, NEDD4, NFATC2, NFE2L2, NGFR, NKD2, NOS1AP, NR1H4, NRCAM, NT5C, OAS3, OBSCN, ODAD4, OR4K13, OR6C2, PAFAH1B2, PARP10, PCGF1, PDCD5, PDCL3, PDGFRA, PHB1, PHLDB2, PIN4, PITX1, PKP4, PMP22, POLR3D, POU3F3, POU4F3, PPARG, PPIA, PPIL3, PPM1B, PPP2R2C, PRKAG1, PSMA8, PSMB9, PTGS2, PTK2, PTPN6, RAB27A, RAC3, RALA, RBAK, RBM22, RELA, REST, RHOT1, RIPPLY3, RLN2, RMND5B, RNF10, RNF121, RNF216, RPL10A, RPS11, RPS6KA3, RPS6KA5, RXFP4, S100A12, S100B, SCTR, SEL1L, SETDB2, SFTPD, SHANK1, SLC20A1, SLC24A1, SLC4A4, SLC5A5, SLC6A2, SMARCA4, SMC6, SMPD1, SOX17, SOX4, SOX9, SPAG6, SPRR1A, SPSB1, SRSF6, SSTR5, STAT5B, STATH, STC1, STEAP3, STRA8, SULT2B1, SV2A, SYCP1, SYT15, TAF10, TBC1D15, TBCD, TESPA1, TGIF2, THBS1, THOC2, TIPE3, TNC, TNFRSF1B, TNFSF18, TNP1, TRAF3IP3, TREM2, TRPC6, TSC2, TSPY3, TTI1, TYRO3, ULBP1, UQCC2, USP50, VCP, VCPIP1, WLS, WNT11, ZNF699, ZRANB2

Column: mmc5.xlsx-h_all_v2022_1_Hs_symbols-Unnamed_719
Genes (240): ABHD17B, ACKR3, AP3B1, APOBEC3G, APOH, AQP1, ARF6, ARHGDIA, ARL14, ARMS2, ATF3, ATOH1, ATP2B1, ATP2C2, ATP6V1C1, ATP7A, ATRX, BANK1, BBS1, BCAS3, BCL6, BCL9, BRCA1, BRSK2, CACNB3, CALB1, CASP1, CASP3, CASR, CCL11, CCL3, CCL4, CCL5, CCNA2, CCNL2, CD86, CDC42, CDK1, CDKL5, CERKL, CIAO3, CNOT12, CNOT9, CPSF2, CRACR2A, CSGALNACT2, CSNK1G1, DCTN1, DDR1, DDRGK1, DENND10, EIF3E, EPB41L4B, EPS8L2, ESYT3, EVL, EXOSC4, EZR, FAR2, FBXW7, FGFRL1, FYRD1, GAB2, GATAD1, GBA3, GJB1, GUCA1C, H3C10, H3C2, HDAC10, HERPUD1, HEXA, HIF1A, HINT2, HOXB4, HSF2, HYAL1, IARS1, IFNAR2, IFNW1, IFT25, IL3, IL4, IL9, ING2, INHBC, INTS10, IRF5, ITGAV, ITGB1, ITPR3, KATNAL1, KBTBD6, KCNA1, KCNAB3, KCND2, KCNJ15, KEL, KIAA0319, KISS1, KL, KLHL25, KRIT1, KRTAP5-8, LEP, LRP6, MAFB, MAGEF1, MAPK13, MAPKAPK2, MARCKS, MAS1, MFAP2, MITF, MMP2, MRPS24, MTMR2, MTOR, MTX1, MUS81, MYH2, MYPN, NAA11, NAB2, NBN, NFIA, NFKB1, NKX1-1, NKX2-1, NMB, NOX5, NPFFR1, NRAS, NSG2, OR4K17, OR6C4, OXNAD1, PAFAH1B3, PALB2, PANK1, PCDH8, PDCD1LG2, PENK, PFKM, PHIP, PI4K2B, PID1, PITX2, PLIN5, POLR3D, PPP2R3A, PRIM2, PRKCA, PRKCD, PRKN, PTCH1, PTPN6, PYM1, QDPR, RAB11FIP3, RAB27B, RAB40C, RALB, RAP2A, RASSF10, RECK, REEP1, REST, RFPL1, RHOH, RNASEK, RNF185, ROBO1, RPS12, RYK, S100P, SAE1, SCIMP, SDC2, SEC22B, SFMBT1, SHISA6, SIAH2, SLC20A2, SLC22A25, SLC24A1, SLC25A3, SLC38A2, SLC41A3, SLC66A2, SLC6A1, SLC6A3, SLC9A1, SLK, SNRNP40, SOX10, SOX15, SOX4, SPATC1L, SPTLC2, STAC, STAT6, STC1, STK11, SUDS3, SULT1C3, SYK, TAC1, TACSTD2, TAL2, TBCE, TCIM, TET2, TGFBR1, THBS2, TMEM38B, TMPRSS11A, TNF, TNFSF4, TPH1, TPR, TRIM45, TRPM2, TSHB, TSPY4, UBAC2, UBE2I, UBXN6, UPF1, USP47, VANGL2, VPS4B, VPS53, WNT5A, XBP1, YJU2, YTHDF1, YTHDF2, ZNF18, ZNF829

Column: mmc5.xlsx-h_all_v2022_1_Hs_symbols-Unnamed_720
Genes (237): ACTA1, ADAMTS10, ADGRL4, ANTXR1, APP, APPL2, ARG1, ASAP3, ASCC1, ASCL1, ATF3, ATOH8, ATP6V1A, ATP6V1E1, ATP8B1, AURKC, AVP, BAIAP3, BAK1, BBS2, BCAT2, BCL2L1, BCL7A, BLID, BPIFB6, C1QTNF12, CACNB4, CALB2, CAMKK1, CASS4, CAT, CAV1, CCL13, CCL19, CCL5, CCNA1, CCNE2, CCNF, CD276, CD74, CDH1, CDK5RAP3, CHST12, CRACR2A, CRISPLD1, CXCL10, CXCR2, DDIT4, DLL4, DNAJC17, DUOX2, ENDOU, ENTPD1, FBXO11, FBXO30, FBXO31, FEV, GNG10, H2BC7, H3C2, H3C3, H3C6, HAMP, HINT1, HOXB5, HP1BP3, HSF4, ID2, IFNB1, IL27RA, IL4, IL5, INHBA, IREB2, IRS1, ITGB1, ITGB2, KCNA1, KCNA2, KCNJ16, KIFC3, KIT, KLF5, KLHL22, KNTC1, KRTAP4-16, KRTAP6-1, LDHAL6B, LEPR, LGALS9, LIMA1, LLGL1, LOXL4, LRP5, LTBP2, MAD2L1, MAGI2, MAP2K7, MAPKAPK3, MARCKSL1, MCOLN3, MED18, MFAP4, MMP7, MOB1A, MOV10, MRPL45, MRPS15, MT-CO1, MX2, MYH3, NAA11, NAIP, NAXD, NCBP1, NEFH, NELFCD, NFATC3, NGF, NLGN3, NLRP12, NLRP9, NOS1, NRROS, NSF, NTRK1, NUDT11, OGG1, OR4N5, OR8S1, OXR1, OXSR1, P2RY12, PAXBP1, PCLAF, PCYOX1, PDK2, PI4KB, PIAS1, PITX3, PJA2, PLA2G2F, PLPPR4, PLRG1, PMEPA1, PODXL, PPARG, PPP1CB, PPP1R14D, PPP1R9B, PRAMEF33, PRKCB, PRKCE, PRRX1, PSMB10, PSPH, PTEN, RAB5C, RAP1A, RAP2C, RASA1, RBM11, RGS1, RLIM, RMND5A, RNF207, ROBO1, ROBO2, RPS13, RUBCNL, S100A1, SARS1, SETD4, SETMAR, SF3A2, SHB, SLC16A12, SLC22A4, SLC25A38, SLC27A1, SLC33A1, SLC6A19, SLC6A2, SLC6A4, SLC9A3, SMAD1, SMO, SNCA, SOX11, SOX12, SPAG4, SPRED3, SPTLC3, STK17B, STX1A, STXBP1, SULT1A4, SYT16, TACR1, TARBP2, TBC1D19, TECR, TGFBR2, TGIF2, TIMP1, TLE4, TMEM231, TNFAIP3, TNFSF8, TPGS1, TPPP3, TRH, TRIB3, TRIM21, TRIM27, TRMT10C, TSG101, TSHR, TSPY8, TSR1, TTK, TTLL4, TUBB8, UBE2L3, UNC5A, UQCRHL, USP47, USP5, VRK1, YES1, YY1, ZC3H12A, ZFP36L1, ZFP36L2, ZFYVE9, ZGPAT, ZNF568

Column: mmc5.xlsx-h_all_v2022_1_Hs_symbols-Unnamed_721
Genes (238): ABCB1, ABCB5, ABCC8, ACAT1, ACER2, ACTC1, ADIPOR2, AGPAT5, AHI1, AIDA, AP3D1, AQP1, AR, ARF5, ARG1, ARHGAP44, ARHGDIB, ASCL2, ATF4, ATP6V1B1, BCL2L2, BFSP2, BRCA2, BTBD10, BTG1, C1QB, CACNG1, CAD, CALR, CAPZA2, CASK, CAV1, CCL14, CCL21, CCL4, CCL7, CCNB1, CCP110, CD2, CD40, CEACAM1, CEP290, CISD2, CNOT8, COX4I2, CRK, CTIF, CXCL10, CXCR5, CYP4F11, DDX23, DDX56, DEFA1B, DHRS3, DNAJC3, DOCK10, DRD5, DUOXA2, DUSP22, EIPR1, ELL, ENTPD2, ERRFI1, ETV7, F11R, FBH1, FBXL17, FOXJ2, FOXL2, GALNT10, GET1, GJB7, H2AC18, H2BC6, H4C1, HACD3, HBB, HES5, HLA-DQA2, HOATZ, HOXB6, HRNR, HSPA2, IL5, IL6, INS, IPO5, IQCB1, IRGM, ISG20, ITGB2, ITGB3, JCHAIN, KCNA2, KCNA3, KCNE2, KLHL15, KLK3, KRTAP6-2, LGI1, LHX1, LMNA, LRFN3, LRPAP1, MAFB, MBD4, MBP, MED1, MEIKIN, MICOS10, MID1, MMP9, MNS1, MRPS11, MT3, MYBPC3, MYH4, NAA50, NBL1, NCAPG2, NCK1, NEFL, NFATC4, NGFR, NHEJ1, NLRP10, NOX4, NPY, NR2E1, NTRK2, NUDT19, OFD1, OGDHL, ONECUT1, OPA1, OR11G2, OR6S1, OVOL2, PAG1, PANK4, PBRM1, PDK3, PITPNA, PKNOX1, PLA2G2A, PLSCR1, POLE3, PON3, POU4F1, PPM1D, PPP2CA, PPP2R2A, PRAMEF19, PRR7, PSMB6, PTCH1, PTGES, PTPA, PTPN11, PTPRB, PTTG1, RAB23, RAB25, RAC1, RAP1B, RARS1, RASSF2, RB1, RFPL1, RGS2, RNF6, RNFT1, RORA, ROS1, RPA1, RPS14, S100A8, SAMD4B, SARNP, SARS2, SEMA5A, SEMA7A, SHB, SHH, SLC22A10, SLC22A5, SLC34A1, SLC4A1, SLC4A10, SLC6A17, SLC6A3, SLC6A6, SMAD3, SMAD4, SMPD1, SNX25, SORBS2, SP1, SP100, SPG11, SPI1, SPINK7, SRPRB, STK11, STK17A, STOML2, STX3, STX4, TAF4B, TAL1, TBCE, TENT4B, TESC, TGFBRAP1, THBS1, THOC1, TIMP2, TNFSF9, TNNI3K, TRAPPC9, TREM2, TRPM2, TUB, TUBB2B, TUBGCP6, UBE2J1, UBE2N, UBE3B, UEVLD, USP17L2, USP44, WDR12, XPR1, YBEY, ZFP36, ZNF773, ZNF853, ZWILCH

Column: mmc5.xlsx-h_all_v2022_1_Hs_symbols-Unnamed_722
Genes (232): ABCB4, ABHD17B, ACER3, ACTL6A, ACVR2B, ACVRL1, AGRN, AMBRA1, APPL2, ARCN1, ARF6, ARG1, ARG2, ARR3, ARRB2, ATP6V1E2, AVP, BBS4, BCAS3, BCKDHA, BCL11A, BCL3, BCLAF1, BCR, BIRC5, BMAL1, BMPR1A, BUB1, CACNA2D2, CAMK1D, CAMKV, CCL15, CCL5, CCL8, CCN3, CCNL1, CD3E, CD40LG, CDC42, CEP295, CHMP5, CNBP, CNOT11, COP1, CPNE1, CRISPLD2, CROCC, CUL7, CX3CL1, CXXC5, CYP4F11, DCAF11, DHFR, DHX32, DLGAP2, DLGAP5, EEA1, ERRFI1, FATE1, FBXL20, FLG2, FOXO4, GFM2, GPR135, H2AC19, H2BC10, H3C11, H4C4, H6PD, HAMP, HAVCR2, HK1, HLA-B, HOXB7, HYDIN, IFI16, IFNG, IGF1, IHH, IL10, IL6, INSL3, INSR, ITFG2, ITGA2, ITGB3, ITGB4, KAT14, KCND2, KCNH2, KCNK3, KHSRP, KIF14, KLF4, KLHL22, KRTAP6-3, LAPTM4B, LHCGR, LIF, LRRC52, LTA, MAP3K11, MARCHF7, MDM2, MEAF6, MGARP, MMP14, MRPL16, MRPS9, MTM1, MUL1, MYH6, MYL7, MYO18B, MYO1A, NBN, NCK1, NDFIP1, NDNF, NEK11, NEK3, NFE2, NKX3-1, NLRP14, NOD2, NOTCH2NLA, NOX3, NPRL3, NSMCE3, NTN4, NUCLEOLIN, OPRK1, OR11H7, PAAF1, PARP14, PDGFRB, PDK4, PEX14, PHOX2B, PI4K2B, PKD1, PKD1L3, PLA2G4A, PLCZ1, PLEKHG2, PML, PNN, POU5F1, PPP1R9B, PPP2R5A, PRAMEF20, PRICKLE3, PRKCD, PRKD1, PTPRC, PXK, QKI, RAB3D, RABGGTA, RAN, RAPGEF6, RB1, RERG, RGS4, RGS7BP, RHEB, RHOA, RNF121, RNH1, ROR2, RPA2, RPE65, RPL39, RPRD1A, RPS15, RSPRY1, S100A9, SDR42E1, SERPINB6, SETD9, SHC1, SLC25A20, SLC6A4, SLC6A7, SLC9A4, SLC9D1, SLN, SMAD4, SMTN, SNCA, SOX18, SP100, SPAG9, SPANXB1, SPATC1L, SPG11, SPI1, SPINK1, SPN, STAM, STARD3NL, STX1A, STX4, STXBP1, SYK, SYMPK, TARBP2, TBC1D3, TBX2, TESK1, THBS4, TIMP3, TMCO1, TNF, TNFRSF1B, TNFSF4, TOMM20L, TPO, TSG101, TSPAN33, TTBK1, TTN, TUBA4A, TYW1, UCHL1, UQCC5, VILL, VPS28, WNT10B, WRN, ZCWPW1, ZNF586

Column: mmc5.xlsx-h_all_v2022_1_Hs_symbols-Unnamed_723
Genes (231): AADAT, ABHD17A, ACE2, ACTR5, ADAM17, ADCY10, AFAP1L2, AGBL4, AHI1, APH1A, ARCN1, ARG2, ARTN, ASIC5, ATP6V1B1, AVPR1A, BAX, BCL6, BIRC6, BMPR2, BOLA3, BPI, C1QC, CACNG7, CALCA, CAMK4, CASZ1, CAV3, CCL11, CCL16, CCND2, CD200, CD300E, CD48, CDC42BPA, CEP104, CHD3, CLEC7A, CT45A6, CUL7, DDR2, DLGAP1, DMRT3, DTL, DYNLT3, EIPR1, ENPP1, ENTPD6, EPPIN, ERI1, EXOSC9, FAS, FHDC1, FIBIN, FKRP, G6PC2, GALR3, H2BC4, H3C1, H3C15, H4C6, HEPH, HK2, HLA-A, HOXB8, HTRA3, IFITM1, IFNGR1, IGF1R, IL11, IL6R, INSL4, ITGA4, ITGB5, JUN, KCNA4, KCNAB1, KCNE1, KCNJ3, KCNMA1, KLHL25, KLHL31, KPNA2, KRAS, KRTAP21-1, LAX1, LIF, LIG4, LMX1A, LPO, LRRC26, LRRC59, LRRC8A, LSR, LTBR, MAP1A, MAP4K3, MCUB, MECP2, MESP1, MID1IP1, MME, MMP2, MRPS6, MT-CO3, MTHFD2L, MTTP, MYH7, MYO1C, MYOM2, NCCRP1, NCK1, NCK2, NDUFC2, NEO1, NFE2L1, NKX6-1, NPHP1, NR1D1, NUCLEOLIN, NUDT15, NUDT9, NUP214, OCA2, OGT, OPRM1, OR11H4, P2RY12, PDX1, PEF1, PIGY, PIWIL2, PKD2, PKN1, PLA2G10, PLK1, POMGNT1, PPARD, PPARG, PPARGC1B, PPHLN1, PPP1R8, PPP3CA, PRKN, PTPRJ, RAB7B, RABGGTB, RAP1A, RB1CC1, RBM15, RBPJ, RGS7, RHOC, RIOK2, RNASEL, ROBO1, ROCK2, RPA3, RPL23, RPS15A, RPS19, RPS6KB1, S100B, SCPEP1, SDC4, SERPINE2, SETD5, SHANK1, SHB, SHH, SHISA6, SHISA8, SLC6A2, SLC6A6, SLC6A8, SLC7A5, SMAD3, SMAD5, SNAP25, SOD1, SPANXA2, SPARC, SPINK2, SPTA1, STARD10, STIL, STX3, STXBP1, STXBP3, TAF1, TAFAZZIN, TAOK2, TBC1D2, TBC1D22B, TBX1, TBX5, TFAP2D, THPO, TIA1, TLR2, TMC3, TMEM204, TNFSF11, TNKS2, TP53, TREM2, TRNAU1AP, TRPA1, TSPOAP1, TUB, TUBA8, TWSG1, TXNL1, TYK2, UBE3D, UCN, USP46, VEGFA, WDR1, WDR26, WDR41, WDTC1, WNT4, XPA, ZBED3, ZCCHC7, ZDHHC13, ZFPM2, ZKSCAN4, ZNF562, ZP3

Column: mmc5.xlsx-h_all_v2022_1_Hs_symbols-Unnamed_724
Genes (234): ACACA, ACP4, ACSS2, AJUBA, AKR1B15, ALCAM, ALOXE3, ANO1, ANXA8, AP1AR, AQP8, AREG, ATAD5, ATP6V0B, ATP6V0E1, ATP6V1B2, ATP6V1G1, BBS1, BCL10, BDKRB2, BECN2, BLOC1S3, BMI1, BNC1, BRSK2, BST2, C1QBP, C1R, CASP5, CASS4, CBFA2T3, CCL13, CCL17, CCND3, CCP110, CDC42, CDHR2, CDK1, CEP192, CEP89, CERS1, COPS4, COX20, COX5A, CRBN, CT45A1, DCAF8, DERL2, DPM3, DUS2, DYNC2H1, DYNLT1, EPC1, EXOC4, EXOSC10, FOXN2, FSIP2, FXR2, GFRAL, GNPTAB, GORASP1, GPR65, GRHL3, H2BC21, H4C12, HNF1B, HOOK3, HOXB9, IBSP, IFNGR2, IGF2, IL12A, IL15, IL1B, IL6ST, INSR, ITGA6, ITGB3, ITGB6, JKAMP, KARS1, KBTBD8, KCNJ5, KCNMB1, KIAA0319, KRAS, KRT13, KRT4, LAPTM5, LGR6, LHFPL4, LIMK1, LIMS1, LPXN, LRTM1, LSM11, LTF, MAGEA2, MAGI2, MAK, MAP1B, MAP3K13, MAPK1, MASTL, MBD3, MED1, MEF2C, METTL3, MMP9, MMUT, MORN2, MOV10, MPP1, MRPS5, MYH8, MYO1D, MYOZ1, NAA35, NANOGP8, NAT10, NDFIP2, NDN, NDUFC2, NDUFS4, NEUROD1, NFE2L2, NLE1, NLRP2, NODAL, NOG, NPTX1, NRIP1, NUMA1, NUP54, OBSCN, OCRL, OR5AU1, OR6F1, OSM, OTOP2, PALS2, PDLIM4, PDPK1, PGM2, PHAX, PIGR, PIK3R3, PITPNM1, PLAAT2, PPARG, PPP1R3E, PPP2CA, PPP2R5B, PRKCQ, PSMB3, PSRC1, PTH1R, PTPRN, RAB43, RAB4B, RABIF, RAC1, RAET1G, RAP1GAP, REEP4, RGS10, RIC3, RIN2, RNF39, RNLS, ROBO2, RPS16, RPS3, RTN4, RUNX1, RXRA, SALL1, SCIN, SDCBP, SERPING1, SGSH, SH3RF3, SHISA2, SIX1, SKP1, SLC25A46, SLC29A3, SLC5A8, SLC6A7, SLC6A9, SLC9A4, SMPD4, SNCA, SNX27, SOCS5, SOD2, SORL1, SPI1, SPP1, SRC, STAM, STX4, STXBP2, TACR1, TAF2, TBCK, TBX5, TCP11, TIE1, TMEM38A, TPR, TRAF7, TRIM23, TRIM62, TRIM71, TRPV4, TTN, TUBA3C, TULP1, TXNDC5, TYMS, USP30, UTP6, UVRAG, VEGFB, VWC2L, XCL1, XPO1, YWHAG, ZCCHC17, ZDHHC7, ZNF280D, ZNF770, ZYX

Column: mmc5.xlsx-h_all_v2022_1_Hs_symbols-Unnamed_725
Genes (226): ABCB11, ABCC1, ABCD3, ABCG1, ACOD1, ACTA2, ACTG1, ACVRL1, AKAP17A, ANAPC11, ANGEL2, AP5S1, APBB1, APOD, ARL16, ASS1, ATM, ATP6V1E1, ATP6V1F, ATXN1, BBOX1, BCKDHB, BCL2, BRAF, BRWD1, BUB1B, C1QTNF12, CASP3, CASQ1, CC2D1A, CCDC68, CCL14, CCL18, CCL3L1, CCN1, CCNE1, CCR2, CD27, CD70, CDC20, CDC5L, CDH1, CDK10, CHD1L, CHMP1A, CIRSR, CLN6, CNGB3, CNOT2, CORO6, CPTP, CSRP3, CUL5, DMRTC2, DNAH17, DND1, DOCK8, DSCAML1, E2F8, EIF6, ENC1, ESRP1, FASLG, FBXW7, FCRL6, FIBIN, FXYD1, GOLGA8Q, GPR25, GRHPR, GRPEL1, H3C14, H4C11, HK3, HOXD4, HUS1, ICAM1, IFNW1, IFT140, IL12B, IL17A, IL1R2, IL25, IL7, IRF1, ITGA6, ITGB7, ITM2C, KCNA5, KCNH1, KCNJ10, KCNN2, KLF9, KRT19, KRT6A, KRTAP5-5, LAIR1, LAMTOR4, LCE3A, LGMN, LPL, LRIG2, LTK, MAP2, MAPK3, MAPT, MASTL, MED1, MED7, MEFV, MMP14, MPV17L2, MRPL41, MRPL43, MT-ATP6, MVD, MYH9, MYO1E, NDUFA12, NEDD9, NEK9, NEUROD2, NFIB, NME5, NPY1R, NR2C1, OR14K1, OR1D4, OR4M2, OSBP, OTUD4, P2RY12, P4HB, PANK3, PARD6A, PARL, PDPK1, PHF1, PID1, PIGV, PINK1, PIP, PLA2G2C, PLEC, PLEKHN1, PLPP3, PLXNA4, PML, POLR2A, PPP1R10, PPP2R5C, PPP5C, PRKCZ, PRKDC, PRMT6, PROK2, PSMD10, PTPRN2, RAC1, RAG1, RAP2A, RASIP1, RET, RFK, RGS16, RHOA, RHOH, RHOT2, RNF5, RNF8, ROBO4, ROCK1, ROGDI, RPS17, RRM1, RYK, SCYL1, SELENOT, SEMA7A, SGTA, SHANK3, SHC1, SHH, SIRT7, SKA2, SLC4A5, SLC6A11, SLC6A15, SLC6A4, SLC6A8, SLURP1, SMU1, SNTA1, SOX9, SPARC, SPINT1, SRC, SRMS, SRR, STS, STXBP3, SUPT6H, SYAP1, TAF4, TBC1D10C, TCF4, TERF2IP, TESK1, TLR3, TMPRSS11F, TMSB4X, TP53BP1, TPCN1, TRPM8, TSPOAP1, TYRO3, UBASH3B, UBXN1, VAC14, VAV2, VEGFC, WDR76, XCL2, XRCC4, ZDHHC2, ZNF728
